Source: Rummagene, which extracts columns of genes from supplementary tables. Genes are given as human symbols even where the study used another organism, and not in the table's order.

Genes (5): GAPDH, GATA3, IL13, IL4, IL5
Column: mmc3.xlsx-Sheet1-Table_S3_Primer_sequences_for_genes

Genes (14): FOS, GATA3, IKBKB, IKBKG, JUN, MAF, NFATC1, NFATC2, NFATC3, NFKB1, NFKBIA, NFKBIE, STAT5A, STAT5B
Column: mmc6.xlsx-Th2_cell_differentiation-Target_genes_for_Th2_differentiation; mmc6.xlsx-Th2_cell_differentiation-Unnamed_1

Paper: PMC12490600
